Paper: PMC5719420 (part 2 of 2)
Source: Rummagene, which extracts columns of genes from supplementary tables. Genes are given as human symbols even where the study used another organism, and not in the table's order.

Column: 41467_2017_1573_MOESM5_ESM.xlsx-DOX_24hrs_-DOX48hrs-DOX_24hrs_-DOX_48hrs_over_DOX_24hrs
Caption: per condition was isolated using the RNAeasy Kit (74104, Qiagen) and RNase-Free DNase Set (79**2**)  Supplementary Data 2
Genes (1143): A2M, AACS, ABCA1, ABCB5, ABLIM1, ABLIM3, ACAN, ACAT2, ACD, ACLY, ACOX2, ACP6, ACSL3, ACSL4, ACSS2, ADAM11, ADGRL1, ADISSP, ADM2, AFAP1L2, AGBL3, AGPAT2, AHNAK, AHNAK2, AHR, AIG1, AIM2, AK4, AKAP6, ALDH1A3, ALDH1L2, ALDOC, ALG10, ALPK1, AMDHD2, AMY2B, ANKRD9, ANTKMT, ANTXR1, ANXA1, ANXA5, AP5B1, APBA3, APH1B, APOE, ARFGAP1, ARFGAP3, ARFRP1, ARHGAP21, ARHGAP23, ARHGAP29, ARHGDIA, ARHGEF2, ARHGEF37, ARHGEF9, ARMC6, ARRDC3, ARRDC4, ARSD, ARSI, ART3, ASAH1, ASB11, ASRGL1, ASS1, ATAD3A, ATAD3B, ATF3, ATG4B, ATL1, ATOH8, ATOSB, ATP10B, ATP13A2, ATP2B4, ATP5F1D, ATP7A, ATP9A, AURKAIP1, AURKB, AXIN1, B4GALT5, BAAT, BAHCC1, BAIAP2L2, BBLN, BBS4, BCAN, BCL2L12, BCL3, BCL6, BCL7A, BICD1, BIRC3, BIRC7, BMP8B, BOP1, BRAT1, BRD1, BTG1, C11orf91, C11orf96, C12orf75, C19orf25, C1orf54, C21orf91, CAB39L, CABLES1, CACNA1H, CADM1, CADPS, CALCOCO1, CALML4, CAPN12, CAPN15, CAPN3, CAPNS2, CARHSP1, CARS1, CASP7, CAVIN1, CBARP, CBLN3, CBS, CCAR2, CCDC124, CCDC80, CCDC85B, CCDC86, CCDC9B, CCN1, CCN2, CCNDBP1, CD109, CD24, CD320, CD47, CD55, CD59, CD81, CD96, CDC25A, CDC45, CDCA4, CDH19, CDH24, CDH3, CDK2, CDK5R1, CDR2L, CDT1, CEACAM1, CEBPD, CENPB, CENPM, CENPW, CEP131, CETN2, CFAP206, CFAP263, CFI, CHAC1, CHAF1A, CHAF1B, CHCHD10, CHCHD6, CHERP, CHLSN, CHRNA10, CHTF18, CIITA, CKS2, CLCA2, CLCN3, CLCN6, CLCN7, CLDN4, CLIP1, CLIP3, CLK1, CLK3, CLMN, CLN3, CLN6, CLPP, CLU, CLUH, CMC2, CNPPD1, CNTNAP1, COA6, COG6, COL13A1, COL19A1, COL3A1, COL5A3, COMTD1, COPA, CORO7, CORO7-PAM16, CPN1, CPT1A, CPTP, CRELD1, CROCC, CRY2, CSKMT, CSRP1, CST7, CTNS, CTRL, CTU2, CXCL1, CXCL3, CXCL8, CYB5R2, CYC1, CYTH1, DAG1, DAZAP1, DBF4B, DBNDD2, DCBLD2, DCPS, DCT, DCUN1D3, DDIAS, DDIT3, DDX39A, DEPP1, DEXI, DGCR8, DHCR7, DHODH, DIPK1A, DIPK1B, DLG3, DLL3, DMRT2, DNAAF5, DNAJB9, DNM3, DOCK5, DOHH, DOP1B, DPCD, DPP7, DPYSL2, DST, DTWD1, DTX3L, DUS1L, DUS3L, DUSP2, DUSP23, DUSP7, DYNC1I1, DYNLT2, E2F1, ECSIT, EDIL3, EEF1D, EFHD1, EFHD2, EFNA1, EHBP1, EHD2, EHD3, EIF2AK3, EIF2AK4, ELFN2, ELOVL6, ELP5, EMC6, EN2, ENC1, ENO3, ENOSF1, EPB41L1, EPB41L2, EPHA2, ERAP1, ERBB3, ERG28, ERLEC1, ERO1B, ESCO2, ESPL1, ESRRA, ETV1, ETV6, EVA1A, EXO1, EXOSC3, FABP7, FADS1, FADS2, FAM107B, FAM114A1, FAM120B, FAM162A, FAM167B, FAM177A1, FAM20C, FAM47E-STBD1, FAM53B, FARP1, FASTKD4, FBLN1, FBXL5, FBXO17, FBXO32, FBXO5, FBXW9, FCRLA, FDCSP, FDFT1, FDPS, FEN1, FGD1, FGF2, FHOD3, FKBP4, FLRT3, FLT1, FLYWCH1, FMNL3, FNDC10, FOLR1, FOXO1, FOXRED2, FRAT2, FREM1, FRMD3, FRMD4A, FSTL5, FZR1, GADD45B, GALC, GALNT3, GAPDHS, GAS7, GATAD2A, GATD1, GBP2, GCDH, GDF15, GDNF, GDPD5, GGPS1, GIGYF1, GINS1, GLDC, GLT8D1, GMNN, GMPR, GNB1L, GNE, GOLGA7B, GOLGB1, GON4L, GPC1, GPM6B, GPR143, GPR155, GPR19, GRAMD1A, GRAMD1B, GRIK2, GRK6, GRWD1, GSTP1, GYPC, H1-2, H2AC6, H2AX, H2AZ1, H2BC21, H4C8, HACL2, HAPLN3, HAS2, HASPIN, HAUS7, HAUS8, HBP1, HDHD5, HELLS, HERC6, HERPUD1, HES1, HIC2, HIP1R, HIPK2, HLA-DRA, HLA-DRB1, HLX, HMGCL, HMGCR, HMGCS1, HMSD, HOXA10, HOXD13, HPDL, HSD17B14, HSD17B7, HSPA6, HSPE1, HTN1, HTR2B, HTR7, HYAL2, ICAM1, ID2, ID3, IDI1, IFI16, IFI30, IFI35, IFI44, IFI6, IFIT1, IFIT2, IFITM2, IFITM3, IFRD2, IFT22, IFT88, IKZF2, IL11, IL13RA1, IL13RA2, IL16, IL21R, IL24, IL6, IMP3, IMPA2, INO80E, INPP1, INPP5F, INS, INS-IGF2, INSIG1, IRF1, IRF9, IRS2, ISOC2, ITFG1, ITGA1, ITGA3, ITGA4, ITGA5, ITGA6, ITGA9, ITGAX, ITGB3, ITPA, ITPK1, ITPKB, ITPR2, IVNS1ABP, JRK, KAT2B, KATNB1, KCNAB2, KCNIP3, KCNN4, KCNS3, KDELR3, KHDC4, KHDRBS3, KHNYN, KHSRP, KIAA1549L, KIAA2013, KIF13A, KIF13B, KIF18B, KLF13, KLF15, KLF16, KLF2, KLF4, KLF6, KLF7, KLF9, KLHL36, KRCC1, KRT15, L1CAM, LACC1, LAGE3, LAMA4, LAMC2, LAMP1, LCA5, LCAT, LCTL, LDB3, LDLR, LEF1, LGALS3, LGI3, LIG1, LIMK1, LINGO2, LIPA, LMNB2, LMO4, LOXL2, LPP, LRATD2, LRP2, LRP3, LRP8, LRPAP1, LRRC45, LRRD1, LRRN4CL, LSM11, LTBP2, LUM, LURAP1L, LZTFL1, MAFK, MAMDC4, MAP1A, MAP1B, MAP3K12, MAP3K14, MAP9, MARCKS, MAT1A, MATN2, MAZ, MBNL2, MBP, MCAM, MCM10, MCM2, MCM5, MCM7, MCRIP2, MCUB, MED15, MED28, MEIS3, METRNL, METTL9, MEX3A, MEX3D, MFSD12, MGAT4B, MICOS13, MIF, MLANA, MMP1, MMP16, MMP8, MOB3B, MOCOS, MPC1, MPP3, MPP4, MR1, MRPL12, MRPL23, MRPL34, MRPL4, MRPL41, MRPL52, MRPL57, MRPS12, MRPS2, MRPS25, MRPS26, MRPS34, MSMO1, MSRB3, MT-ATP8, MT-CYB, MT-ND5, MTG2, MTLN, MUC1, MVK, MVP, MXI1, MYB, MYBBP1A, MYBL2, MYC, MYD88, MYEF2, MYL6, MYLK, MYO10, MYO18A, MYO1D, MYO6, MYO9B, MYOF, MYORG, NAA60, NAMPT, NARS2, NASP, NBEA, NBL1, NBR1, NCAM2, NCLN, NCOA1, NCOR2, NDRG1, NDRG4, NDUFB9, NDUFS7, NDUFV1, NEGR1, NGFR, NHERF2, NIPAL3, NIPSNAP1, NLRC5, NMRK1, NMRK2, NNMT, NOL12, NOVA2, NOX4, NPAS3, NPTX1, NR2C2AP, NR4A1, NR4A3, NREP, NRIP1, NRP1, NRP2, NSDHL, NSG1, NSMF, NT5E, NTM, NTMT1, NUAK1, NUCB2, NUPR1, NXT1, OAS3, OAZ3, OPHN1, ORC1, ORC6, OSBPL10, OSMR, OXSR1, P2RY11, PANK4, PARP12, PARP4, PARP9, PCDH9, PCK2, PCNA, PCNX2, PCYT2, PDE4D, PDE4DIP, PDGFA, PDP1, PDZRN3, PEPD, PFKFB4, PFKP, PGAM5, PGAP6, PHF11, PHF21A, PHTF2, PI15, PIK3R2, PIM3, PJA2, PKMYT1, PKN3, PLA2G4C, PLAT, PLAUR, PLB1, PLCD4, PLCL2, PLD6, PLEKHG1, PLEKHG2, PLEKHO1, PLEKHS1, PLK1, PLPP3, PLXNA1, PLXNA2, PLXNB3, PLXND1, PMEL, PMEPA1, PMPCA, PNRC1, POLD1, POLR2H, POP7, PPAN-P2RY11, PPARGC1A, PPFIBP1, PPP1R14C, PPP1R37, PPY, PRADC1, PRAMEF12, PRDM4, PRDM7, PRKCH, PRKD1, PRMT7, PRPF31, PRR5, PRSS23, PSG4, PSG9, PSMA7, PSMB10, PSMG4, PTBP1, PTCHD4, PTGES, PTGES2, PTMA, PTP4A3, PTPN13, PTRH1, PUS1, PUSL1, PWWP2B, QPCT, RAB11FIP4, RAB13, RAB32, RAB38, RAB4B, RAB5A, RAB5B, RABL2A, RABL6, RAC2, RAD54L, RADX, RALY, RANBP1, RANGAP1, RAP1GAP, RAP2B, RAPH1, RASGRP3, RASSF2, RASSF8, RBM14, RBM38, RBM42, RBMS3, RCAN1, RCAN3, RDH13, RECQL4, REEP4, RELT, REPIN1, RESF1, RETREG1, REXO4, RFC3, RFLNB, RGS1, RGS16, RGS2, RHOB, RHOF, RHOT2, RIGI, RIN2, RIPK4, RNF125, RNF126, RNF145, RNF150, RNF44, ROCK2, RPL36, RPS19BP1, RPUSD1, RRAGD, RRP1, RRP7A, RRP9, RRS1, RTEL1, RUNX1, S100A10, S100B, SALL1, SAMD4A, SAMD5, SAMD9, SAPCD1, SAPCD2, SATB2, SAV1, SBF1, SC5D, SCARA5, SCARF2, SCCPDH, SCD, SCG2, SCML2, SCRG1, SEC31B, SECISBP2, SECISBP2L, SECTM1, SEL1L, SELENOO, SELENOP, SEMA3C, SEMA4B, SEMA6A, SERPINA3, SERPINB1, SERPINB8, SERPINE1, SERPINF1, SFRP1, SFXN3, SGCB, SGTA, SH2D6, SH3BGRL3, SH3BP1, SH3BP4, SH3GL1, SH3GLB2, SH3PXD2A, SHC4, SHISA4, SHPK, SHROOM2, SHROOM4, SIDT2, SIPA1L1, SIPA1L2, SIVA1, SKAP2, SKP2, SLAMF9, SLC12A8, SLC16A4, SLC19A1, SLC19A2, SLC23A3, SLC24A5, SLC25A10, SLC25A19, SLC25A25, SLC25A39, SLC25A5, SLC26A2, SLC26A4, SLC29A1, SLC2A3, SLC2A6, SLC33A1, SLC35G1, SLC37A2, SLC3A2, SLC44A2, SLC45A2, SLC50A1, SLC52A2, SLC66A2, SLC6A15, SLC6A9, SLC7A11, SLC7A4, SLC7A5, SLC7A8, SLC9A7, SLCO4A1, SLFN5, SLITRK6, SLX9, SMAGP, SMIM14, SMS, SNRPB, SNRPF, SNTB1, SNTB2, SNX24, SNX8, SOCS1, SOCS2, SOCS3, SORBS2, SOS2, SOX4, SOX9, SP110, SP140L, SPAG1, SPATA13, SPATC1L, SPATS1, SPEG, SPHK1, SPHK2, SPINK1, SPNS1, SPOCK1, SPRED3, SPRR2D, SPRY2, SPSB1, SQLE, SQOR, SRGAP2, SRPK3, SRSF2, SS18L1, SSBP2, ST6GALNAC2, ST6GALNAC3, STARD10, STARD13, STARD4, STAT2, STAT3, STC1, STING1, STK17A, STPG1, STRN3, SUCLG1, SUCO, SURF6, SUSD1, SYDE1, SYNC, SYNE1, SYNJ2, SZRD1, TACC3, TAF9B, TANC2, TATDN1, TAX1BP3, TBC1D7, TBCD, TCEAL3, TCF3, TCFL5, TCOF1, TCTA, TCTN2, TDRKH, TEAD4, TEDC1, TELO2, TENM3, TENT4A, TENT5C, TERT, TF, TFAP4, TFE3, THAP4, THAP7, THBS1, THBS3, THEM6, THOC3, THOP1, TIFA, TIMM13, TIMM8A, TIMP1, TK1, TLN2, TM4SF1, TM7SF2, TMC7, TMCC2, TMED1, TMEM120B, TMEM135, TMEM161A, TMEM178B, TMEM201, TMEM250, TMEM254, TMEM259, TMEM268, TMEM47, TMEM50B, TMOD2, TMSB10, TMTC2, TMX4, TNC, TNFRSF14, TNFRSF19, TNFRSF1A, TNFRSF21, TNIK, TNKS, TOM1L2, TOMM40, TONSL, TP53INP1, TPD52L1, TRAF1, TRAP1, TREX2, TRIM16, TRIM4, TRIM51, TRMT2A, TRMT61A, TRMU, TRPM1, TRPV1, TSC22D1, TSC22D3, TSPAN10, TSPAN15, TSPAN31, TSPYL2, TTC39A, TTLL12, TTR, TUBA1A, TUBB2A, TUBB2B, TUBB4B, TWIST1, TXN2, TXNDC15, TXNDC16, TXNIP, TYRP1, UAP1L1, UBALD1, UBAP1L, UBE2S, UBR1, UBXN2B, UCK1, UNC119B, UNK, UNKL, UPF1, UPP1, UQCC4, UQCC5, UQCRHL, USE1, USP53, VEGFA, VEGFB, VEPH1, VEZF1, VPS51, VSIR, VWA5A, WARS1, WASHC3, WDR18, WDR47, WDR54, WDR72, WDR76, WDR81, WHRN, WIPI1, WNK2, WNT10B, WNT9A, WWTR1, XAGE3, XRCC2, XRCC3, YDJC, YOD1, YPEL2, ZBED1, ZBTB17, ZBTB38, ZCCHC24, ZCCHC3, ZFP90, ZKSCAN5, ZMYM5, ZMYND19, ZNF114, ZNF117, ZNF224, ZNF25, ZNF274, ZNF284, ZNF329, ZNF362, ZNF367, ZNF404, ZNF425, ZNF426, ZNF436, ZNF490, ZNF511, ZNF524, ZNF549, ZNF605, ZNF608, ZNF616, ZNF641, ZNF668, ZNF696, ZNF703, ZNF766, ZNF84, ZNF841, ZNF860, ZPLD1, ZSCAN29, ZSCAN30

Column: 41467_2017_1573_MOESM4_ESM.xlsx-UP-Ensembl_Gene_ID
Caption: RNA was amplified and biotin labeled using the MessageAmp II-Biotin Enhanced aRNA Amplification Kit (AM**1**)  Supplementary Data 1
Genes (165): A2M, ABHD17C, ACSM2B, ACTN4, ADM, AFAP1L2, ALCAM, ALG10B, ARHGEF5, ARRDC3, AURKB, BAIAP2L1, BAK1, BCL6, BCL9L, BIRC7, BNIP3, BRD3OS, BRD7, C18orf54, C1QTNF9, C6orf141, CCDC121, CCNE2, CD9, CDH19, CDH24, CDHR3, CDK1, CEMIP, CENPQ, CIMAP1B, CITED1, COL4A1, COL6A3, COX14, CRIP2, CSPG4, CTLA4, CXXC5, CYP24A1, DDIT4, DEPDC1, DKK1, DNAAF10, EFNA3, EGR2, EGR3, ELAC1, EVI2B, FABP3, FAM131C, FAM209B, FEZF1, FLRT2, FN1, FRZB, GADD45B, GINS3, GNG5, GULP1, HAPLN3, HHIP, HJURP, HMGA1, HPCAL1, HROB, IER3, IFNL3, IGFBP5, IL10, IL11, ISG20, ITGA3, ITGA6, ITPR3, KCNN4, KIF18B, KIF2C, L1CAM, LIF, LPL, LRP10, MAD2L1, MDGA1, MFGE8, MKI67, MSL3, NDC80, NFATC2, NGFR, NNMT, NOX4, NR4A2, NT5E, NUDT14, OGFOD2, OSBPL10, PCLAF, PCOLCE, PDCD6, PLAC8, PLAUR, PLB1, PLK1, PLP2, PLPP4, PMEPA1, PPFIBP1, PPP1R18, PRAF2, PRR5, PTPRE, PXMP2, RAPH1, RDH8, RHBDF1, RPL26L1, RPL36A, RUNDC1, RUNX2, S100A2, S100A7, SCUBE3, SEMA3B, SERPINE1, SHCBP1, SIPA1L1, SKA1, SLC25A37, SLC27A3, SLC29A4, SLC2A1, SPANXD, SPC25, SPON2, STC1, TAFA5, TGFB1, TGFBI, TGIF2, TIMP1, TIMP3, TMEM229B, TMTC2, TNC, TNNT1, TRAF1, TRIM62, TROAP, TSC22D3, TTR, TUBA3D, UBE2C, UBQLN4, USP12, VEGFA, VGF, WDR54, YWHAZ, ZBTB42, ZFP36, ZHX1, ZNF689, ZNF765

Column: 41467_2017_1573_MOESM4_ESM.xlsx-UP-Gene_Symbol
Caption: RNA was amplified and biotin labeled using the MessageAmp II-Biotin Enhanced aRNA Amplification Kit (AM**1**)  Supplementary Data 1
Genes (167): A2M, ABHD17C, ACSM2B, ACTN4, ADM, AFAP1L2, ALCAM, ALG10B, ARHGEF5, ARRDC3, AURKB, BAIAP2L1, BAK1, BCL6, BCL9L, BIRC7, BNIP3, BRD3OS, BRD7, C18orf54, C1QTNF9, C6orf141, CCDC121, CCNE2, CD9, CDH19, CDH24, CDHR3, CDK1, CEMIP, CENPQ, CIMAP1B, CITED1, COL4A1, COL6A3, COX14, CRIP2, CSPG4, CTLA4, CXXC5, CYP24A1, CYP2D7, DDIT4, DEPDC1, DKK1, DNAAF10, EFNA3, EGR2, EGR3, ELAC1, EVI2B, FABP3, FAM131C, FAM209B, FEZF1, FLRT2, FN1, FRZB, GADD45B, GINS3, GNG5, GULP1, HAPLN3, HHIP, HJURP, HMGA1, HPCAL1, HROB, IER3, IFNL3, IGFBP5, IL10, IL11, ISG20, ITGA3, ITGA6, ITPR3, KCNN4, KIF18B, KIF2C, L1CAM, LIF, LPL, LRP10, MAD2L1, MDGA1, MFGE8, MKI67, MSL3, NCOR2, NDC80, NFATC2, NGFR, NNMT, NOX4, NR4A2, NT5E, NUDT14, OGFOD2, OSBPL10, PCLAF, PCOLCE, PDCD6, PLAC8, PLAUR, PLB1, PLK1, PLP2, PLPP4, PMEPA1, PPFIBP1, PPP1R18, PRAF2, PRR5, PTPRE, PXMP2, RAPH1, RDH8, RHBDF1, RPL26L1, RPL36A, RUNDC1, RUNX2, S100A2, S100A7, SCUBE3, SEMA3B, SERPINE1, SHCBP1, SIPA1L1, SKA1, SLC25A37, SLC27A3, SLC29A4, SLC2A1, SPANXD, SPC25, SPON2, STC1, TAFA5, TGFB1, TGFBI, TGIF2, TIMP1, TIMP3, TMEM229B, TMTC2, TNC, TNNT1, TRAF1, TRIM62, TROAP, TSC22D3, TTR, TUBA3D, UBE2C, UBQLN4, USP12, VEGFA, VGF, WDR54, YWHAZ, ZBTB42, ZFP36, ZHX1, ZNF689, ZNF765

Column: 41467_2017_1573_MOESM4_ESM.xlsx-DOWN-Ensembl_Gene_ID
Caption: RNA was amplified and biotin labeled using the MessageAmp II-Biotin Enhanced aRNA Amplification Kit (AM**1**)  Supplementary Data 1
Genes (140): ABCB10, ABCB5, ACOT1, ACSM2A, AK1, ALDH9A1, ASRGL1, B3GLCT, BDKRB1, C1orf54, C8orf76, CA14, CDCP2, CDH1, CDKL2, CDRT15, CFAP61, CNEP1R1, CNPY2, COL14A1, CPN1, CRIPTO3, CTH, CYP27A1, CYP2A6, CYP2A7, CYP2D6, CYP4Z1, CYSLTR2, DCT, DEFB131A, DHFR2, DNAL1, EDNRB, ELOVL6, EPHA4, EPHA5, EPM2AIP1, ETFDH, FEZ1, FNIP2, FSTL1, FUNDC1, GALNT3, GCLC, GPR85, GPRC5B, GYG2, HAS2, HIBCH, HMGN5, HOXD1, IFITM3, INKA1, INPP4A, ITK, KBTBD6, KLHL28, KLHL41, L3MBTL3, LAMA4, LINS1, LRRC37A3, LRRC37B, LUM, LYPLA1, MAP2K4, MAP3K13, MCF2, MET, MORC1, MPZL1, MTLN, NFIA, NKIRAS1, NMRK1, NRG3, NSG1, OR10A2, OR2A2, PAQR8, PDE3A, PGGT1B, PIR, PKNOX2, PLA1A, PLCL1, PPEF2, RBM43, RCBTB2, RFPL4AL1, RGL1, RHOJ, RHOQ, RMND5A, RPS3A, SCRT2, SEMA6D, SEPTIN6, SETD7, SLC19A3, SLC35A1, SLC38A8, SLC45A2, SLC6A8, SOX7, SPRR2G, SSX1, ST6GALNAC3, STK32A, STRIP1, SYS1, TM4SF18, TM4SF19, TMEM128, TMEM204, TRPM1, TYRP1, TYW1, TYW5, UTS2B, VANGL2, WDR4, WDR55, ZBTB18, ZDHHC14, ZNF197, ZNF208, ZNF268, ZNF283, ZNF32, ZNF33B, ZNF426, ZNF43, ZNF439, ZNF582, ZNF649, ZNF749, ZNF772, ZNF845

Column: 41467_2017_1573_MOESM4_ESM.xlsx-DOWN-Gene_Symbol
Caption: RNA was amplified and biotin labeled using the MessageAmp II-Biotin Enhanced aRNA Amplification Kit (AM**1**)  Supplementary Data 1
Genes (140): ABCB10, ABCB5, ACOT1, ACSM2A, AK1, ALDH9A1, ASRGL1, B3GLCT, BDKRB1, C1orf54, C8orf76, CA14, CDCP2, CDH1, CDKL2, CDRT15, CFAP61, CNEP1R1, CNPY2, COL14A1, CPN1, CRIPTO3, CTH, CYP27A1, CYP2A6, CYP2A7, CYP2D6, CYP4Z1, CYSLTR2, DCT, DEFB131A, DHFR2, DNAL1, EDNRB, ELOVL6, EPHA4, EPHA5, EPM2AIP1, ETFDH, FEZ1, FNIP2, FSTL1, FUNDC1, GALNT3, GCLC, GPR85, GPRC5B, GYG2, HAS2, HIBCH, HMGN5, HOXD1, IFITM3, INKA1, INPP4A, ITK, KBTBD6, KLHL28, KLHL41, L3MBTL3, LAMA4, LINS1, LRRC37A3, LRRC37B, LUM, LYPLA1, MAP2K4, MAP3K13, MCF2, MET, MORC1, MPZL1, MTLN, NFIA, NKIRAS1, NMRK1, NRG3, NSG1, OR10A2, OR2A2, PAQR8, PDE3A, PGGT1B, PIR, PKNOX2, PLA1A, PLCL1, PPEF2, RBM43, RCBTB2, RGL1, RHOJ, RHOQ, RMND5A, RPS3A, SCRT2, SEMA6D, SETD7, SLC19A3, SLC35A1, SLC35E2B, SLC38A8, SLC45A2, SLC6A8, SOX7, SPRR2G, SSX1, ST6GALNAC3, STK32A, STRIP1, SYS1, TBC1D7, TM4SF18, TM4SF19, TMEM128, TMEM204, TRPM1, TYRP1, TYW1, TYW5, UTS2B, VANGL2, WDR4, WDR55, ZBTB18, ZDHHC14, ZNF197, ZNF208, ZNF268, ZNF283, ZNF32, ZNF33B, ZNF426, ZNF43, ZNF439, ZNF582, ZNF649, ZNF749, ZNF772, ZNF845
